Paper: PMC6675628 (part 4 of 7)
Source: Rummagene, which extracts columns of genes from supplementary tables. Genes are given as human symbols even where the study used another organism, and not in the table's order.

Column: NIHMS1525286-supplement-Sup_Table_4.xlsx-G4-3-Unnamed_0
Caption: both tumor cell clusters, and non-tumor cell clusters (i.e., endothelium, monocytes/microglia, lymphocytes) (Extended Figure-6, **Supplementary Table 4**)
Genes (1884): SETD5 RSRP1 DUSP12 OLFM3 CCSAP IGFBP4 CSRP2 NDUFB1 FKBP9 ASF1B PAFAH1B3 TLE2 ACOX1 SUPT16H CDKN2C FANCI BRAF RBPJ MRPL33 NAMPT TRAPPC13 HAUS6 CEP41 MSH2 BPTF CNIH4 CELF5 INSIG2 SARS1 STOML2 NKRF MORN2 COASY ZWINT VCPKMT MRPL41 RBBP8 PILRB CDH23 NMU MTHFD1 RPS2 SYT11 KLF10 RPS25 CEP20 GRIN2B ANAPC11 TCERG1 CD47 MXD1 ZNF711 RANBP6 EIF3D CCDC66 CEP70 NCAPH2 RMP64 RIN2 NOP16 TRIM69 MAB21L1 AIRIM NDE1 SAP30 TIMM10 U2AF2 ONECUT2 KCNMA1 PHYHIPL HMGN3 ZNF830 WDR3 IER5 RIF1 REL NDUFA2 MINDY2 INCENP TBC1D30 AURKB GLO1 TAF9 CXXC5 CPE POLR1D RBMX ITGB1BP1 DERA PGF TMEM50A CENPC UCHL1 CEP78 PABPC1 SAE1 RPL7A WDR45B SMC1A TFAP2D TRMT10C SKA3 PCDH19 ZFAND1 HSPA4 PUM2 FAU ABCE1 RNF113A EMD FEZ2 NAA15 EIF4H RBM6 BCAP31 EIF4A2 CNOT6 ST8SIA4 ZNF90 USP9X SAP18 POLE4 TSPO SRSF2 ATL2 ARPC4 ATAT1 CEP76 MAP3K1 UQCRQ RBFOX2 ORC5 FN3KRP PTBP2 TRIM67 SMARCC2 PURB MANF SPA17 KIF5A H1-10 FBXO2 SPTY2D1 FBXO44 CDK4 SSR3 ODC1 SNX3 ATG12 PPM1B IDS YJU2B POLR2K GPT2 CALCOCO1 MPST KCNA5 RFC3 SRSF4 HJURP ARL5A GNAS SCARB2 QKI DDX31 HNRNPF SLC1A5 IWS1 UBL5 FLRT3 APP RND2 RTN1 TCP1 BLOC1S6 TFB2M SH3GLB1 DTL NUP93 JADE1 RBM3 METTL17 BARD1 ERP44 TEX10 APMAP ACSL3 BCL10 HSPA8 MCL1 TUBG1 CADPS PTPN4 PRPF39 TBR1 TOP2B PLK1 NCAPH DCP2 PPID CCDC174 MRPS30 DHX40 TGFB1 TRIP13 ATF3 OSTC H2AC6 PIMREG SNRPC SLC6A8 RAE1 KPNB1 TIMM29 ATXN2L GET3 RAD23A LIG1 KHDRBS2 TSLIG2 RUVBL2 SMIM15 SRSF6 PANK3 TAOK1 CEP68 METTL26 PGRMC2 HSPA13 TGFBR1 TRAPPC2L GIGYF1 DCK FANCL TRIM59 RGMA MEIS2 CHD4 TRIT1 TROAP UNC5D COL6A1 TGIF1 LOXL1 ZFAND2A CDK19 MRPS23 ANKRD50 CARHSP1 PSMC3 SCLT1 EIF2B5 VAMP4 TRAK2 UBALD2 PHF20L1 PTN EIF3K KNOP1 RPS19BP1 CHORDC1 TANC2 INTU EXOC5 NPTX2 TENT4A TMEM106C SART3 ULK3 SLC25A33 KHDRBS1 ANK3 RRM1 FZR1 EIF5B NCAPD3 NUP35 MAPRE3 TRAM1 RRP15 NOL8 SNCA CHLSN ZNF326 BEX4 ZNF44 ZBED6 NABP2 BOLA3 CDC42BPA RAB5A BAIAP2 PTEN RBIS RCAN3 ATF4 ZNF385D HMGN5 CCNA1 SLC1A6 TIMM8B SLC25A5 ATP6V1B2 TMX4 SMARCA1 NGDN CENPN COX16 USP3 RPA1 SGMS2 USP11 DPYSL2 GRIK1 FBXO11 GAP43 DAP3 DST EEF1D TAB2 UBE2K NDUFB6 RUMY4 ENO2 EIF2S2 SETD4 SNRPE PRKAR2B TLNRD1 C1orf56 RNF157 PSMG1 ELAVL2 PSMG2 RALYL UBE2R2 SLC29A4 TTC28 NFIX RAI14 TM7SF2 PHTF1 COL6A2 PARPBP RHOBTB3 PSMA1 NUDT19 DUSP14 NFIB ETV1 MEAF6 ZNF420 DPYSL3 SLC25A36 CWC27 DIAPH3 STRADB WBP11 ANXA2 CARS1 EIF3H RIMOC1 TOGARAM1 GPCPD1 CBX8 PNKD COPS2 CMC2 CCAR1 DDX51 TMEM163 GRPEL1 TSPYL2 CDK16 MND1 FAM162A CHST8 LY6E LMBR1L AKIRIN1 PPIL4 KCNAB1 TNIK KIF2C TSC22D3 CENPV MCOLN1 MGME1 SSBP3 OARD1 GINS2 BNIP1 TEDC2 PAK4 GSTO1 HSF2 IFNGR1 UBA2 BTBD8 CCT2 CDC42EP4 MED6 TSPAN33 SETD2 SEMA3A ARPC2 MESD CDC25B ARHGAP36 PCBD2 RPS11 BMPR2 GOLIM4 AACS DPM1 SPTAN1 CDCA7 TMEM38B ABRACL SCG2 TFAM RBBP7 MMS22L MRPL48 NBEAL1 TMX3 ARHGAP35 GDAP1L1 UQCC3 KIF2A ZNF428 GOT1 KTI12 ATP5F1A EIF3M NUDT13 PCDH17 GOLGA4 R3HDM1 CLVS2 ZNF12 PXMP2 ADGRG6 ZWILCH TRIR RNF139 GTF2F1 FEN1 NDUFB11 TBCD STARD3 GPATCH2 EGR1 TJP1 RPL15 CPNE3 SNRNP48 PKM ACLY DLGAP5 NDUFS4 MRPL18 TSC22D1 ARPP19 MGLL SLIRP LRRC38 TIMM44 NCAPD2 PPIG PREPL ELOA MYCN CDK2 DCTPP1 MACROD2 MPHOSPH8 KIF20A EVL HBP1 SYT6 PTRHD1 PSME1 ODR4 TUBB2B MDC1 TRDMT1 PHF21B AHDC1 PLXDC2 CNPY3 SPDL1 LTAP1 RPL36A HPCA UBB TIGAR EDF1 POLR2I FANCD2 TRA2A TMEM233 NRBP1 EXOC7 RPL39L MYT1L BUB1B H1-3 PRIM1 CERS6 MAGOH PCDHGA12 RNF181 DAZAP1 UGCG KHDC4 SLC4A8 ALYREF SPC24 CUX1 TRMU RORA LSM2 ENAH AIP CEP55 ANKRD44 HSD17B11 CCS POLR2C POLR3K AHSA1 SRSF12 PFDN4 MRPS22 ZMYM5 ZNF519 RPF1 COX5A UBQLN1 RANGAP1 SHF REEP4 ZFR SAR1B RGS17 KBTBD11 LCOR BNIP2 ARHGAP15 SMARCD3 PTP4A1 NPPC ZBTB43 BUB1 INPP5F EPB41L2 CDC27 UBAP1 LTN1 ZUP1 ATG101 RNFT2 HMGXB4 ZNF652 CLIC4 LYAR SSB INPP1 MTUS1 TPT1 DDX1 GOLGB1 TLCD3B PCLO PCBP2 POLD1 FREM1 CCNH TMUB2 PRKAB1 STRAP H2BC21 CYTH2 ENY2 CHD3 CNPY1 PPA1 NUP50 CTPS1 VANGL1 KDELR1 HILPDA RIBC2 SQSTM1 DDX53 SYNE2 SCNM1 RUNX1T1 LHX4 SIRT2 CDCA4 POLE2 MCM6 STOX2 DDX46 UCP2 RPA2 HSD17B7 TNPO1 RERE ACTR2 GGCT AGAP1 THAP1 MRPL44 UGP2 RNF145 TNIP1 POLR3GL MRPL1 THUMPD2 COX19 TUBB2A PIP4K2A PGM3 CCP110 PDXK WDR62 CALR SPAG5 DNA2 DDX21 SSRP1 FAS KDM5B AKAP17A PPCS NOVA2 RGS21 PDS5B H2BC5 UBE2J1 DOHH LDLRAD4 CBX6 H2BC12 AKAP8L CCDC124 SRPRB CKB SHTN1 RAB7A MYSM1 NDUFC2 NAB1 SRSF11 ALG2 FRG1 TENM3 DRAM2 CD247 C5orf34 CLINT1 SERTAD4 INSIG1 CCNF IGF2BP3 WDHD1 CDCA8 PHB2 CCDC107 PRSS23 CLK3 YKT6 CANX SORL1 WTAP ZBTB18 TUBB3 PDE1C RDX RPL18 ATP5MJ FMC1-LUC7L2 AKR1B10 TMSB10 HMMR PHB1 FSTL5 NAP1L3 SNAPC1 POLR1F RP9 C21orf58 H3-3B YY1 RNASEH2B DSN1 FBLN1 TARS1 SYNGR1 PPP2R5C STXBP1 SEC11A SHANK3 ROBO3 UROD DHPS RAB11B ERLIN1 ENSA RPS4Y1 PPP3CB PCSK1N SEC63 HNRNPU SQLE QSER1 GHITM EIF2A CLTA STRBP SPAG9 EFNB1 SNRPD1 DNAJA2 RCHY1 ATP5PB SYP SPATA20 COX20 MCM5 ADGRG1 TMSB15B RPL9 DNAJB2 PRMT1 CDCA7L DSEL ZIC4 SPATS2L LETM1 KATNBL1 PAPOLA ADARB1 ARC C1QTNF4 YWHAB PDCD5 CALU PRXL2A RAB3A TENT2 MAGI1 DYNLL2 KIF5C ENOPH1 NAP1L1 DDT UBXN4 KARS1 CDH22 LAGE3 ITGB3BP GPR155 LPGAT1 BTF3 MED10 RUFY3 CCNL1 KRAS LRP1 BRD4 PGK1 ODF2 MRPL45 COPS9 C18orf21 AP2S1 MED8 CRBN TPM3 HNRNPR LTBP3 CREBBP MED30 FOXN2 JUND PDS5A DMXL1 LSM7 KTN1 SRI CAPZA1 UBTF NHLH2 NNAT ZNF92 RBFOX1 SNCAIP METTL22 PSMA3 STK17B PRKCB SOX4 SON SPEN GABRG2 GOLT1B CDH18 CCL14 CBS THOC1 SELENOK POLR2E STT3B HPRT1 NREP RBP1 GPX4 BCLAF1 NXPH4 RABGGTB RLIM PRDX4 NAA38 PDZD2 PDE4B APBB1 DRAXIN IPO9 DYNLRB1 CDCA5 A1BG KMT2A CMC1 CCDC77 NUAK1 UIMC1 HOXA7 MCM4 MED13L CEP57 PKMYT1 NME1-NME2 SEZ6L CRIP1 MPP3 FAM204A RNF10 MORC2 PSMC3IP OSER1 TIMM17A POLE TLK1 TAF3 KIF23 CHGB TMEM11 NUP62 CRNKL1 GTF3C4 GTF2H1 COA6 ARF6 KIAA0586 TMEM132B CHML YES1 RAC1 PNN NEUROD1 E2F2 LARP1 SREK1 CDKN1B GRK6 HIP1 SFSWAP EIF3F RCOR3 PELO PPM1D CEP112 INSR SHCBP1 PAQR4 ABT1 ORC4 PHIP DIRAS3 RPL5 DNAJC3 ABHD2 SRSF3 PRTFDC1 TTYH2 DAAM1 FBXO21 RBX1 E2F3 RPL28 EIF3A CTNNA1 SLC35F6 CNTLN MAP1LC3B2 DIPK2A COPS4 LGMN AZI2 SNX14 B4GALT3 CDC20 VIRMA CETN2 MID1IP1 C14orf132 TMA16 NIPBL CELF3 ELAVL3 MLLT11 CDK5RAP2 SRSF10 OAZ1 GJC1 TKT EIF2B2 HAPLN1 ARK2C RIOK1 VXN PER2 TRAP1 ESCO2 CEP192 TM9SF3 GGH NPTX1 RASSF4 CCDC167 RBM25 NFIA SMAD9 NOP10 LAMTOR4 ZNF24 ACTL6A RPSA FDPS H1-4 CPNE4 LMNB1 PLGRKT PAFAH1B1 MID1 TMF1 PABIR2 EPHA3 NMD3 KBTBD2 NEIL3 VPS51 NOP58 PPP3CA ARID2 USP42 NOL7 SCFD1 FANCA NAV1 PKP4 BRCA2 PRRT2 NDUFV3 NFKBIA RB1CC1 TLE3 EN2 CENPA FXR1 FNBP4 CLN6 COX6A1 CDK7 WDSUB1 PLPPR4 CD63 TIMELESS E2F1 GTF2B PHF3 FSCN1 RFX7 HUNK PATJ PDLIM7 PAX6 SIPA1L1 GNG4 PLEKHA3 CCDC14 KIF14 SEZ6L2 PDK1 C1orf122 STOM POLR2B PEA15 DDX55 PPP1CC PHACTR4 NAGK LUC7L3 EMC7 HDAC2 BTG2 SDC2 SIX3 ACTC1 RHOQ ANXA5 RIOK3 SSTR2 SRRM1 RABGAP1L ACTG1 DR1 HMGCS1 NENF TLK2 GTF2A1 PRKDC CNP PRP4K FNDC4 ATP5MG RMI1 PRKX GOLGA8B TBL1XR1 NAA25 LIN7B VAPA PHF19 PRRC2A RIOK2 C18orf54 MYNN GAN COX6B1 RPL7 CDK14 MSL1 EXO1 PJA1 CEP152 NCAM1 COCH USP16 CEP44 SLC9D1 NACA MRPS5 DYNC1I1 AFF4 GSTP1 MYG1 MORF4L2 CCDC32 ARHGAP19 RAD51 NLGN1 TPM4 LYSMD1 FLOT1 SURF4 PPP1CB SELENOT RFC4 TRA2B RPL8 PGAP1 PLK4 CGGBP1 ZBTB44 CDCA3 BARHL1 PPAT SLC26A11 BRME1 PCGF6 SMNDC1 BRD8 TAGLN3 CLDND1 ANKRD11 PCF11 BTBD17 RASSF1 SNRPD3 SAMD3 RNH1 FADS1 APPBP2 LAMP1 TNFAIP1 THAP5 SERPINF1 CDC42SE1 MTCL2 RFX3 RNF114 CDKN2AIP KIF18A FASTK PDZD11 YAF2 TMEM237 THUMPD1 JKAMP MAPT JMJD6 CDC5L IFI44 KIF18B HCFC1R1 GDI2 ERC1 CDCA2 CEP43 SRP54 DGKE SUGP2 CNOT9 ZNHIT3 ARHGAP11A ACADVL FOXP2 ESCO1 RNF26 TM2D3 UTP11 FAABTP NUDT15 UTP3 MLF1 THBS4 NUDC PROX1 DDRGK1 LRR1 SAAL1 RRAGC ZNF664 HAUS1 PPIF CIT CSNK1A1 RBM8A TPRKB GNB3 COX4I1 NPB TIMM9 ERV3-1 EPHX1 PPP2R2A ILK ATP1A1 CCDC28A AKR1A1 PTGR3 RPS23 PTBP1 ASAP2 RPSA2 MEA1 CAP1 RPS3A TOMM20 CCDC88A EIF5 RACK1 CCNA2 MTSS1 PCM1 PRPSAP1 TULP3 CLIP3 TCEAL1 NDUFB9 SF3B6 DEPDC1 TMEM258 TRIM23 NOP56 KLHL8 NDUFAF7 VDAC2 SPOCK1 BRD2 NOM1 PSMC6 COMMD4 ZNF704 NEURL1B TUBA1C IAH1 WAC IKBIP TMEM192 ACOT7 STK39 RAMP1 STRN3 THOC7 KCTD12 GDAP1 EEF1A1 NDUFB4 SF3B2 PRMT2 EIF3E CEP128 HMGCR ZNF292 CSRNP3 UQCR10 PCBD1 XRCC5 OCIAD2 LRRC75A CHP1 ELAVL4 PIK3R3 MED25 TMED5 PARK7 DCTN3 WNK1 NEDD4L TMED10 NRIP1 DHFR FAM110B CSTB PAICS PITHD1 PIM3 TOPBP1 RGS2 BROX AK9 ZRSR2 PIF1 SEC23B JPT1 MYL6 ZCCHC8 WSB2 LTV1 LAMB1 PDRG1 FSTL1 TRIO DPM3 MPHOSPH9 ZGRF1 DCP1A SMTN NDUFAF2 RPL39 BASP1 C12orf57 FOXN4 FABP7 RUMY3 GLRX5 FEZF1 PNISR CRELD2 YIF1A RREB1 MRFAP1 HSPD1 PHAX RPL19 CSNK2B ATP2A2 HYLS1 SV2B KCNA1 C2orf68 NSG2 KIFC1 GNB1 CPEB4 CAMSAP1 EPS8 WDR33 TTK NPM3 CBR1 PPDPF RWDD1 GOLM1 TRIM4 NTHL1 CDK5R1 POLA2 DNM1L U2AF1 CHEK2 MPG PARP1 NECAP2 CYRIB DNAJC30 ACTN1 UQCC4 RFC2 TMEM242 HSPE1 ASRGL1 H2AC20 DUOX1 CEBPZ NDUFA6 CCT4 SEC61B UQCRFS1 CLTC CEP170 SNRPA1 ANKRD28 TEX30 APH1A DNTTIP2 SNX10 VCAN SKP2 PIK3R1 ARHGAP5 ATP6V0B SIX6 DYNLT2B NSA2 IK RIT1 CIP2A ZDHHC22 UTP23 CTIF HSPH1 TUBA1A SDHD CTNNBIP1 NDUFA12 CALCOCO2 METTL4 PRPF3 UBE2B SF3B1 SBNO1 B3GALNT2 NID2 WHAMM AATF CTXN1 NT5DC2 RBFOX3 BLCAP CPSF6 MAP1B POLR1G PPP2R5E TOX4 PPP1R14B ZC3H4 LSM4 SLC25A38 ZNF581 CHGA MESP1 MASTL EXOSC9 CDC45 CDC34 RPN2 NUDT11 CCNT2 CAMK4 ZNF844 ASXL1 UNG LSM6 LRRC8B PIM1 ALDH3A2 SYCP2 DDX18 CISD3 EPRS1 HAT1 TSPAN31 ARID1B CDC25C RPL22L1 CAMTA1 HES4 C19orf53 SCOC UBE2D1 SMIM26 EIF2B4 ADNP MDH1 ACYP1 CDC23 RRAGA ARMC10 ATP5F1B LDAF1 BNIP3 ARF1 GDI1 GRIA2 DSTN COPE CSNK2A1 AKAP9 HPCAL1 KNTC1 TRMT112 HNRNPAB FUZ NDUFS6 RAD51C PSMD12 MSH6 PPP6C BOD1L1 KDM3B PSIP1 SLC26A2 VEGFA UNC5B FAM50B DGCR6 NFYB EIF2S1 RGL2 NTF3 SACK1D HIRIP3 CLOCK MRPS21 ARID1A CCNI SMAD4 ARID4B KDM5A SOD1 MYBL2 DENND2B PSRC1 FAM13B CUL3 MYDGF LRATD1 NFIC ZEB1 DIS3 EDIL3 SAR1A RIC3 PLCB4 COX7A2 C1orf35 RPL37 KMT5A AFAP1 ANKRD40 POLR2H FAM133B LUC7L RBM33 ERBB4 CRMP1 MACROH2A1 OIP5 SDCBP FAM111B MRPL10 RLF RUNDC1 SKA1 RPF2 ROMO1 ZCCHC7 PPME1 ARL6IP6 WEE1 NUDT4 ANK2 IARS1 PFDN2 COQ4 ALDH9A1 MELK TUBB6 ATP5MK THRA RAPGEF2 TBC1D15 TAF1A SOX9 CALB2 GEN1 KLHL2 GSE1 CCT8 NIFK SFXN3 SNAPC3 DYRK1A MED21 PHF10 CDK17 RSL1D1 ZNF281 ZNF721 SLC44A1 SLBP SDF2L1 GFPT1 PFN1 HINT3 SNRPG SLCO5A1 MYBL1 TLE1 DDX3X SGCB RGMB PODXL2 POGZ FAM229B IGDCC3 LGALS1 YME1L1 P4HA1 APAF1 CAPZB DHX15 MT1X RAD1 MRPS35 TMEM126A DDIT3 ELOB MCC NUDT3 VEZF1 CASP3 PPP1R2 RCOR1 RPS3 SUCLG1 MRPL42 LMX1A RBM39 HIPK2 YIPF5 ANKRD13B COL27A1 COX6C H3-3A CKLF TCEAL3 TATDN1 WDR74 WDR76 UGDH SPECC1 CEP97 CBX3 CISD1 RPP30 SETBP1 OGA CLASRP HK1 POLR2J ZSWIM6 SRSF5 LRRTM2 RSPO3 PGAM1 DYNC2I1 CAMK2N1 EIF4EBP1 AURKA GSPT2 NECAP1 LCORL BEND4 CHCHD6 ATP5PF SEC61G ASAH1 PLRG1 CORO1C FIP1L1 AK2 UBXN6 TSNAX DESI2 SDCCAG8 PDCD2L PAXX BAG4 KIF1A BBC3 SPON2 YBX1 ADAM17 USP13 MARCKSL1 BEND6 GOLGA8A CALD1 KANSL2 PHTF2 MTFR2 BRAP INO80C SH3BP5 ZBTB2 HEY1 NOAZFP COQ7 TFR2 RNF112 RAB2A GAS2L3 DZIP3 TALDO1 RFC5 RIPOR2 LHX5 FIS1 KDM3A FGD4 UHMK1 SPC25 MARCKS EEF1AKMT2 MTCH1 BCL11A BANF1 BLM CLPP POC5 FKBP4 PSMA4 ARHGAP11B MEX3C ASNSD1 CTTN PRR7 CLK4 GLS GPI COPB1 CAMKV TMEM97 POLR2F TMEM33 ZNF791 PRDM8 NKTR PHGDH SRP72 CHAF1B DHX29 CTHRC1 SUZ12 CDK5RAP3 TIAL1 MRPL32 AFG2B CCT5 TMEM123 SH3GL2 SRA1 CCDC18 EOMES DDX3Y CYB5A CTSD ANLN ATP1B3 RMI2 TOR1AIP2 KRR1 RPL27 CHRM3 ABI2 POLR1C CDC42 USP14 YARS1 ZMYM1 AP1S2 NBAS SRGAP2 BUD31 C1orf52 STX3 TMEM50B RRN3 ILF2 RTF1 COMT SEMA3E OLFM2 RPS7 GNAI3 TMBIM6 EIF4A3 ZBTB11 KIF4A DDB1 P4HTM PRELID3B SLC24A2 ZNF331 PLPPR5 ID1 DNAJC2 NDUFB2 RBM48 COX17 SLC8A1 ESPL1 ATP2B1 COX7B MCM2 BRK1 CENPL NEMF SUN2 TACC3 ZNF367 FOXG1 PLEKHA5 NDUFS5 POC1A FOXN3 KCNJ6 ZNF121 SH3BGRL ECT2 BAZ2B DACH1 CCDC59 MAPRE2 TMED7 ACTR10 ZNF207 ARK2N TOMM5 CDC40 PRPF38B MYEF2 MOSPD1 AUH MED13 NBPF1 FUS PLK2 ADD3 MRPL52 C1orf21 RPS8 NFATC2IP ANKRD37 RBBP5 LEPROT IRF2BP2 RAMAC CWC25 PA2G4 PAFAH1B2 SESN3 PSMA7 POLD3 NOB1 NES FHOD3 RSRC2 RAB14 CCNI2 ACAA2 CBR3 HACL2 TMEM183A TOB2 CEP95 TRIM13 ACTB IDI1 MBD4 PAK1IP1 MRPL21 HAUS3 SAPCD2 SLC25A25 GNB2 GABPB1 UTP6 SESN2 BEND5 SRP68 ALDH6A1 POLDIP3 VCP PPP2CA CHMP4A KLHDC2 CTTNBP2 CEBPG FKBP14 HSPA1B AP3S1 C17orf58 PCBP4 TXN PRNP RANBP2 SLC4A1AP MOB4 TMEM160 PPP4R1 TOX3 FIBP LMO7 MAP4K4 C1orf216 APOLD1 CNTRL HNRNPM THRAP3 HNRNPA1 ZNF394 NDUFV1 TUBB PRPF40A IDH2 FKBP7 LHX1 KNL1 HSD17B10 KIF15 MIMS1 RMND1 PGGT1B CLCN4 SEMA3C NDUFAF3 SAC3D1 VTI1B AKAP12 SRSF7 METAP2 MAML3 SNX2 HNRNPDL VKORC1

Column: NIHMS1525286-supplement-Sup_Table_4.xlsx-G4-4-gene
Caption: both tumor cell clusters, and non-tumor cell clusters (i.e., endothelium, monocytes/microglia, lymphocytes) (Extended Figure-6, **Supplementary Table 4**)
Genes (959): CDKN2C GNG4 SERTAD1 TOP2A GAN TK1 UBE2T PRIM1 JADE1 NET1 UBC TMEM255A KIF20B CDKN2D DBF4 HSPA5 POC1A CA4 CHCHD10 BUB3 SLC12A5 CIB1 TGIF1 NTM SLC24A2 ANKZF1 NICOL1 MORF4L1 AQP5 RPP38 NCAPH CHN2 HYLS1 CAMK2N1 ARL6IP5 PRPSAP1 CADM1 MB21D2 RREB1 GNG5 DEGS1 MT1X ANP32E FBXL5 PHLDA1 CALCOCO1 EIF4A3 EMC2 TERF2IP PTTG1 SMC4 MTHFD2 GABRG2 KLF9 IRF2BPL WASF2 FKBP4 MAGEF1 ORC6 SOCS3 BLCAP CCNB2 MDK TMEM145 SLC35G1 HAGH CNP CCDC47 CHRM3 TENM1 SMOC1 MEIS2 ATAD2 SERINC1 PLPP4 LRRC38 ABCF3 ERLEC1 MYBL2 RASD1 G2E3 HMGXB4 SNAPC5 DCAF7 GTF2F1 NUDCD2 RPLP0 RASGEF1B HMGB2 ZNF638 FAM217B BSG NEU1 S100A6 SHCBP1 EMC10 PDS5B CDCA3 ID1 APP WDR20 IFNGR1 PRKD3 CDKN3 ATP6AP2 TSHZ2 TRA2A MAD2L1 CDC42SE1 CCNB1 IK ANXA5 HLA-A GEM RAD21 MMS22L PEA15 BRI3 SYP HIRIP3 TUBG1 RALYL ASF1B ARPC3 RFC3 S100B PTHLH SLC3A2 MDM4 MELK PER3 SEC14L1 ITM2B MCRIP2 MED30 SGO2 MT1M PLD3 HNRNPA2B1 TMEM9 OIP5 MAGEH1 DEK CPNE4 RBFOX3 ABCA1 SRRM3 PXK GLUL ZFAND6 CPAP CADPS ZNF462 ARL6IP1 INAFM1 PHF19 DSN1 CDCA8 DTYMK ACTL6A KLF6 MRPL40 PTPN11 WDR46 MZT2B PPA2 AP1S2 SPOCK1 PPP1CB CALM2 HEY1 PCMTD1 NDC80 ASTN2 NAA20 NEK2 MKI67 TUBB6 MT-ND5 HNRNPH1 NMU GRIPAP1 ZNF429 CIP2A FOSL2 LRPAP1 TTK PARL ZDHHC22 CBX3 DPYSL3 TMSB15A LGI1 MEX3A NDUFA1 TOB1 NKAIN3 C1orf56 NAP1L1 PTBP2 LGMN R3HDM2 SETD5 APLP2 ATF7 MEST CENPA HMMR ASAH1 DNM1 FKBP3 ESYT2 TUBA1B BUB1 TCEAL3 MYEF2 HSPA4 PCLAF SPC24 NDRG2 KIF1A H2AZ1 ATCAY CENPE THRA AKR1B1 ATF3 MCM10 CIT PAN3 CENPF CCNF ATP6V0D1 TAF7 TCEAL5 MT-ND4L HACD3 SORBS2 MOAP1 FANCD2 ODC1 SKA3 RBM6 PLIN2 NCKAP5 NPDC1 REV3L SURF4 SRSF3 PCNA LSM5 VKORC1 PPP1R15A BTG2 CKLF KIF2C KIF3A DIAPH3 RASGRP2 ETFB TPBG PIM1 DNAJB1 MAP1A FAM111A SQSTM1 INSR TAC1 CCDC18 KPNA2 HSP90B1 EPAS1 DEPDC1B PAPPA GRIA2 KIF14 GABBR2 ADNP RAB4B FTL EVI5 CCDC28B IGDCC4 CENPH PLPPR5 MCM7 ALDOA SACK1D TOR1AIP2 DEPP1 PKMYT1 NUFIP2 CENPN FKBP8 C2orf69 FANCI RASSF8 CARHSP1 SMPDL3A HP1BP3 ASIC1 LAMP1 TM4SF1 SELENOM KCNIP2 ST3GAL5 LITAF DHFR RNASEH2A IDS VIM EIF2A KIF5A TULP3 GTSE1 KIF23 JUNB GPCPD1 DPYSL4 NUDT15 NCAPD3 CTTN CENPL CDK6 CDCA4 PPP3CA SSBP4 ATP5F1A DYNLL1 HOOK2 H2BC21 ATP6V1E1 CMC2 SNRPB SLC22A17 LMNA SPATA20 NFKBIA ZIC1 CCDC85B CDCA5 CENPK CLCN3 CKAP2 UBE2C TACC1 H2AZ2 NDN CBX6 HSPB1 DBI THAP2 REEP5 DENND2B ATP6V1B2 PRR11 KIF11 CAPZA1 SRCIN1 TSPYL1 WEE1 HBP1 CERS6 MCL1 PDHB CHP1 MT1E SLF1 TROAP MT-ND6 SNX10 NRGN LETM1 PDCD4 DDIT4 SAT1 RNMT DUT RACGAP1 EBPL PTGR1 GRM1 NUDCD3 PRC1 SPC25 THBS4 RAC3 SPNS1 TACC3 GCAT SPAG5 KTN1 RPRML C1orf21 HEXA SEC22C MT-ND3 DUSP1 NEUROD2 PCSK1N YPEL3 ZRANB2 CHEK1 MIS18A GAS2L3 ACYP2 ARRDC3 OXR1 MFSD1 LBR CWC15 TCEAL4 CHGB SDCCAG8 NMD3 PPM1B KHDRBS2 DDIT3 DDX24 KMT2A CXCL14 NUCKS1 ABCC8 PPP1R2 RASSF1 FBXO44 CDCA2 AURKB TBL1XR1 MEF2A C12orf75 NME3 CDK19 MCC PTPRS ILF2 TSC22D1 RNASET2 MCOLN1 KIF18A RNF152 NCAPG RELN TMEM59L CDC27 NHERF1 RAN KCND3 PRR7 NR1D1 KIF4A ARHGAP11A OTOR COQ10B NOC2L H1-0 DLGAP5 ST3GAL1 UBE2S TYMS NSD2 KCNIP4 BEX5 NAP1L5 CST3 ATP6V1H HDGF GRN GGH RNF11 PNRC1 MYL12A TSC22D3 C4orf46 NPAS4 LMNB1 PRCP EOMES NCAM1 MATCAP1 NUP62 CLSTN2 COQ10A FOSB PPT1 TF LYRM9 MAP1LC3B FBXO5 INSIG1 ARC NINJ1 HSP90AB1 C1orf122 PREPL KIF15 APOLD1 NFKBIZ CDC25B SET RBMX NUCB1 MGST2 NCAPD2 MCTS1 REXO2 CKAP2L DNAJB6 ADAM17 JPT1 H1-4 BIN1 JUN LAMTOR2 ZEB1 TMED4 EGR4 CADM3 RNF115 ITFG1 SELENOT ZC3H4 CNIH4 THAP5 GPSM2 RBFOX1 DTL CENPM MASTL MLF1 MXD3 MYBL1 VAMP2 CNTN1 RAE1 CEP135 CRYAB BRCA1 NCALD HMOX2 ATAD5 SDHA SH3BGRL BTG3 AKAP12 CDCA7 WIPI2 ZNF521 SCAMP1 GABARAPL2 AURKA LRRC47 TMEM33 RIT2 DYNC2I2 PLPPR4 GADD45G ATP1A1 POU2F1 GPM6A SULF1 TIPARP MICOS13 LGALS1 CHAF1A SNRPD2 CSRP2 RRM1 HNRNPAB VMP1 FUZ PODXL2 FGF14 SEZ6L2 DDAH2 TAGLN3 WDR76 HMGN1 IL6ST PPP2R1A VRK1 BMERB1 SIVA1 SRSF2 ZWILCH ZWINT ASPM HJURP MACROH2A1 MSI1 LAMP2 USP11 BLVRB UPF2 SYT4 BEX2 CDH4 SSBP2 FABP7 NCDN QTRT1 MAFF GPR155 CENPU PSMD6 DDX39A TIMP2 HSD17B11 ADD3 CDC42 NUF2 SPOCK2 H2AC20 STX3 HMGB1 RNF26 N4BP2L2 TSPYL2 GSTK1 PCDHB3 CMC1 DNAJC9 MYO6 PSD3 BTG1 DESI2 DNAJB14 EMC9 HK1 CEP152 ROGDI NDUFC1 TECR SSBP3 RTKN2 MAFB KCNJ2 FAM181B EZH2 CLSPN TMTC4 ARHGAP11B AMFR CALM1 HSPA9 NUSAP1 CTBP1 H2AC6 SRGAP3 NMNAT3 AP1B1 MT2A CD164 KIFC1 DNAJB9 CTSL TMEM175 POLD2 H1-3 CDK5RAP2 SEC62 FAM162A NR4A1 EGFL7 NAP1L3 FBXO7 HILPDA BARD1 PBK GINS2 CDH23 GADD45A ACP2 CDC25C FAM161A TPX2 SMARCE1 SAC3D1 BUB1B TRIB1 RHOB ATP6V1A CNOT9 CKS2 C1QTNF4 SELENOW TOMM7 EIF4A2 DYNC2I1 RBP1 CA10 DEPDC1 C9orf72 TRIM9 PLP2 ANKRD40 SAR1A HNRNPH2 UBALD2 TSPAN7 TMEM97 ARL6IP6 CNTRL FAM174A NRBP1 NEURL1 BCAP31 SYNE2 FAM229A HMGN2 SKA2 CD63 GSG1L PCDH17 DYNC1I1 TAX1BP1 ELMO1 PER2 KLHDC2 RUNDC3A ATP6V1F UCP2 HES6 TANK USP15 OLFM1 GPM6B ARID1A VCP MGLL RCAN3 PSMC3IP DOCK4 CKS1B SNAP25 FBLN1 CTSF BBX GSTP1 UNC119 CD59 ATP1A3 SMC3 CSTB ANXA7 TEX30 PLK1 CPD H4C3 CCDC74A SOD1 CENPW HSPA1B CTSB SUZ12 SRSF6 CTSD ZFP36 ESCO2 CHGA SDHB NLGN1 ACTR10 CDC6 BRINP1 SLC29A4 CDT1 PIF1 HELLS PTPRZ1 POLD3 IKBIP SLC16A1 CLPTM1 ETFRF1 DCXR REV1 GREM2 WBP2 ATP6V0A1 NAPG KCNC1 CNN3 SULT1A1 FOXO3 MIS18BP1 NFIB CTNNB1 RAD51AP1 CYSTM1 CEP70 RRAGB DBP DRAXIN CAMK2B RHNO1 FRRS1L LYSMD1 NUCB2 SPDL1 SH3GL3 KCTD12 PIMREG ELAVL2 NAP1L2 EIF5B CFAP298 RNASEH2B FEN1 TPGS2 SOCS2 IDH3G HPCA CORO1B LRR1 PRDX1 ECHDC2 STAT3 RPA3 TUBB HERPUD1 CCNA2 TRAPPC6A USP1 CKAP5 TRPM3 RIN2 ATP6V1G2 PTGES2 MGME1 ATP6AP1 CDK1 H1-2 CD47 IAH1 AP1G1 TMPO ALAS1 SOX11 NCAPG2 ZFP36L2 PSRC1 RPH3A RUVBL2 DLD GTF3C6 SGO1 ASS1 BRCA2 SPON2 KNSTRN MPP3 AUTS2 MAPRE3 RND3 CLGN DOK5 FAM111B NSF RMI2 MZT1 ARL4A IRF2BP2 CAPZA2 NQO2 PCBD1 CBR3 KIAA0319L HEXIM1 PSAP GPX1 STUB1 COX8A PABPC4 DRAM2 FTH1 B2M STK17A NDE1 BRIP1 HSP90AA1 RAB3A B3GAT3 BCL7C CNDP2 PARPBP HSD17B12 STRN3 GLRX5 C6orf62 RDH14 NXPH1 KLC1 SIRT2 LHX2 TIMP1 KMT5A RCAN1 FNBP4 TCEAL2 CDK16 NPC2 HSPA1A FOXM1 CTXN1 CSRNP1 PLEKHB2 CHMP2A FOS SLC39A10 H2AX TPM1 TNRC6B EGR1 BARHL1 GPI SOD2 BIRC5 MNS1 SECISBP2L RRM2 SEZ6L CHCHD6 MT1F DCBLD2 FRMD4B TUBB4B BCAR1 CDH15 CRYL1 PTRH1 CA11 TMEM237 SMC2 RSAD1 POR LDHA KNL1 ECI1 ECT2 HMGB3 NDUFB5 SMARCA2 TAGLN2 PHF3 CCNL1 CCDC34 RNF13 EIF4EBP1 C21orf58 SRSF5 RNASEH2C KIF22 COL27A1 SGK1 CDC20 WTAP RSRP1 GMNN
